Gene lists read by software from the paper's tables and supplementary files (Rummagene). Names were converted to human gene symbols, whatever the organism studied; row order is not kept.

Genes (7): SOD2, NCF1, CYBA, SOD1, CYBB, NOX4, SOD3
Column: 13539_2011_Article_37.nxml--Unnamed_0
Caption: The mRNA level of the NOX**2**  Gene expression in skeletal muscle of mice with cancer and cancer cachexiaGene expression (AU)NOX2p22phoxp40phoxp47phoxp67phoxNOX4Rac1SOD1SOD2SOD3GpxCatalase

Paper: PMC3177039
